Paper: PMC7955646
Source: Rummagene, which extracts columns of genes from supplementary tables. Genes are given as human symbols even where the study used another organism, and not in the table's order.

Column: 12870_2021_Article_2915.nxml--Gene_number
Caption: protein-coding genes were identified in the fine-mapping interval according to the reference genome assembly [**2**]  Predicted genes in the Gpa1 region. G, geneG1G2G3G4G5G6G7G8G9G10G11G12G13G14G15
Genes (8): BAG6, CLIC1, C6orf47, PPT2, PRB3, MSH5, GPANK1, WHR1
